Paper: PMC3278922 (part 14 of 18)
Gene lists read by software from the paper's tables and supplementary files (Rummagene). Names were converted to human gene symbols, whatever the organism studied; row order is not kept.

Column: srep00264-s3.xls-Supplementary_File_14-TNBC_vs_Non-TNBC
Caption: Supplementary InformationSupplementary_Datafiles_excelsheets
Genes (2180): TXNRD3, CPE, CCDC77, SKA3, AAAS, HINFP, ITGA4, SUOX, SERPINB6, NT5C, DYRK4, ARL4C, LSM14A, ELOVL7, MTMR9, UBASH3B, SLC41A1, RSPH1, FAM110C, ZNF487, RELL1, PLEKHG1, PLA2G4A, PTP4A3, XTBD1, H4C13, SCGB1D2, ST3GAL5, REPS1, TMEM106B, LAMTOR2, AKIRIN2, SPR, GLI4, MSLN, FMNL2, GRB10, DNAAF19, RFLNB, PEX11A, RUNX1T1, ATOSB, CDCP1, PTK7, ZNF44, TMEM217, WNT5B, TBC1D1, PSAT1, PLAUR, KRT7, CCDC134, C3orf52, BIK, MAPDA, WDR55, NRCAM, BTBD1, FBF1, ERLIN2, PSMC1, NOSTRIN, DIO1, GSTT2B, UEVLD, ZNF430, SLC29A3, QTMAN, RAB3D, LETM2, UQCR11, ABCA3, CERS6, MSL3, SLC5A6, COL14A1, ZNF552, YEATS2, MICALL1, UBXN6, IFT70A, SYNM, INPP4B, UBE2J1, GALNT6, EVL, MCUB, DTX3, P2RY2, CD3G, ALG11, ARHGAP35, ZNF320, ITM2B, IL20RA, USB1, TMEM192, ASAH1, ZBTB26, CCDC122, PRKX, PDE7A, DNAL1, CALB2, PPP1R16A, GSTA4, KIF16B, ZSCAN32, SLC39A3, SLC61A1, RREB1, CD96, CD34, SMN1, MYO1G, SLC2A8, SHISA2, PHOSPHO2, LOXL2, APBB3, TMBIM6, SYNC, ACKR1, HEATR6, VANGL2, ACTN1, CAMSAP3, MAOB, SPIN3, KCNK2, TCTN3, CDK19, MACROH2A2, SEMA3F, KBTBD3, ARSA, CFDP1, ALG13, GSAP, CNPY2, NDRG1, LNX2, VGLL1, CETN3, IL6R, NME3, PDLIM7, ARFIP2, TSPAN31, PNPO, PCOLCE2, CPNE8, PSRC1, FAM204A, WBP1L, GLUD1, OSBPL3, MFAP3L, RAD51AP1, ZNF644, WDR26, ESAM, ID4, CDCA4, THSD4, XYLT2, RBCK1, PLP2, PLIN2, GPR137, CGA, CD6, ELF5, ZNF814, SRPK1, NUDT18, STXBP2, CACNG4, TTLL4, LYPD6B, CLBA1, SAXO6, ABHD17C, RBP1, NDUFB10, DNAI4, RNH1, TMEM158, CD163, DNMBP, NECTIN2, SDC4, CBX2, ULK2, PDLIM3, ZNF397, ADCY9, MOB3B, EPHB3, SLC25A20, IL2RA, PLCH1, CENPN, GREB1L, SCNN1A, SERPINI1, STS, GCNT2, KCNG1, DYSF, PDE4D, CHIC1, ELAPOR2, RAB3A, MET, ANO9, FAHD1, PGM1, DYNC2H1, CERS4, LYRM1, APLN, NCAPH, SUSD3, VRK1, CES4A, SFXN2, CSPG4, GTPBP2, MRPS28, GPC2, GGH, UBD, LANCL2, SAMD1, MCCC2, INTU, MAGI3, DPH6, ZNF557, TEX9, MCF2L, LIAS, NPR3, R3HDM2, HENMT1, SLC45A4, CROT, GASK1B, ANKS6, C17orf58, KLHL3, UCHL5, SKIC8, GCSH, CACFD1, ZC4H2, FOXP4, STXBP4, PDIK1L, STN1, LRIG1, RPS27L, CDCA2, SCAF8, NEK2, ITGB8, RIPK3, NSMCE4A, SLAMF8, PRSS16, EFNA5, CIB1, ZMAT1, ALDH2, TPRG1, CXCR6, TSPAN33, VEGFA, FBXL5, FAT1, ZNF629, ACOX3, GADD45A, ZNF678, HOOK1, RALGPS2, DDX24, TMEM222, PBX1, FAM13A, FAM174B, LIMK2, SCG5, FXYD6, TSTD1, PPP1R14C, PPAN-P2RY11, HDAC2, DCTN6, ART3, DENND3, SLC30A4, NAV3, RXYLT1, STK38L, KRT5, VAV3, CMTM1, OSR2, CETN2, ADCY6, CAPN6, NAPRT, LCMT1, MAST4, DEK, VPS25, ALDH1B1, KDM4B, B4GALT1, LRSAM1, WAC, SCAMP4, PRR15, SRC, ZXDB, CCNG2, MGAT3, TNFSF13B, NLRX1, ODR4, MRPL54, BUB1, AKAP10, HYCC1, ALDH1L2, CALHM6, ATP11A, PPP1R1B, PABPC3, RAB27B, COPZ1, NMB, TBC1D16, ZNF468, RNF4, NUS1, CNN2, SLC1A2, AMFR, SOSTDC1, RFK, ANKS1A, GLIPR1, GNB4, UVSSA, ABCD3, C1GALT1, GOLM2, ATF5, WDR19, GRPR, GLI3, PHKA2, LARGE1, NOTCH1, TMEM94, IFT88, SH2D2A, PGPEP1, DHX29, FAM171A1, SHTN1, ZNF280D, RETREG1, DBF4, GEM, COX8A, MGMT, LCP2, SLAMF1, NRN1, A2M, SNTB1, PLCG2, H2AC4, CHI3L1, NAT1, DEPDC1B, DNAJC15, GDF15, MMD, FYCO1, KLHDC9, CRACDL, ANPEP, TSPAN18, CYP4Z1, ANKEF1, PSMG1, FAM120AOS, PPT1, ACADSB, GEMIN5, GAN, NCDN, FABP7, COL27A1, ROPN1, C12orf57, LPIN3, SOX6, RAB14, ZNF263, SYTL2, MRTFB, DENND4C, MYCT1, ABI1, GFER, B3GNT5, CPT1A, ATP7B, MARCO, NCK2, MARVELD2, IMPA2, FGFR3, ARHGAP31, VWA2, SYTL4, IGBP1, PDIA4, RAB30, IL21R, COQ4, LST1, RCN3, SEL1L3, SLC30A8, CD46, CHRAC1, CHST3, MTMR11, ANKRD30B, CCL13, CST3, ZNF577, C19orf12, WDFY3, PCDH1, COX11, STEAP2, CASD1, PPP1R18, ORC5, LIN7A, MRPS34, AFF3, TRIM29, PAFAH1B2, CCR5, ST8SIA1, GUF1, STK16, PEX1, KLHL6, VPS39, TANC2, DLG5, SPHK1, KIF15, ABHD15, ATP2B4, BRD9, LONRF2, ACAP1, GSTT2, CCSER1, TP53INP1, SYS1, AARD, KRT15, MED30, EFCAB7, METRN, CFAP36, TDRD5, SLC24A1, RBP7, SEPHS1, NAA50, EOGT, SRARP, GAK, RNF135, STXBP1, SUMO3, SLC75A1, CCDC7, ACVR1B, MORN4, SRR, IDE, SOCS2, ME1, RAB11FIP4, KIAA0319L, NUDT12, SPATA20, TAP1, NEIL2, MAGOHB, SMO, MSANTD4, CNNM3, MICAL3, ARHGAP22, WDR81, FBXO4, EML4, ADM, APOL6, LAMC2, ZSWIM4, RABL2A, PLPP5, CYB5D1, ZC3H6, ZNF443, KANK1, FSD1L, PPP2R5A, RPP40, PROSER3, PABIR2, ZNF559, NRIP1, TBC1D30, FBXO5, HLA-DQA1, TBC1D12, MAP2, SMAD3, MLST8, CORO1C, HMGCL, CYB5R2, ZNF619, GRAMD1C, DSCC1, TELO2, SANBR, RAB29, NSMCE1, TCP11L2, EZH2, MTSS2, RPL21, NUCKS1, TMEM139, DEF8, SLC35F6, CSRP2, CUEDC1, CTSW, ELP2, BEND3, IFT46, DEPDC1, FXYD5, MEI1, FOLH1, SULT1A1, C20orf96, CHFR, PLEKHA2, ZYX, RUSC2, SLC35A3, L3MBTL1, CANT1, RFNG, CDT1, ZNF568, PDCD1LG2, LMBRD2, GFRA1, KCTD15, CAB39L, SUN2, TBC1D14, ZFC3H1, HLA-B, SELENOP, CKMT1B, KRT18, RAB11FIP5, IDNK, SCRIB, RMDN3, S100A1, VPS37C, HAPLN3, ZNF680, DISC1, GBE1, PLEKHM3, RAMP2, CPSF2, UCHL1, ASS1, CD302, ADIRF, MAN2B2, FITM2, ABCC4, ANLN, AP1M2, FCGR3A, PDE1A, ZBTB16, ARHGAP30, WDR44, MDM2, ZNF558, KMT2E, EPS15L1, BBS5, NEXN, ESM1, WDR31, TSPAN3, TADA3, OSTC, TUBB3, HECTD2, MRAS, DMAC2L, STUB1, C10orf88, L3MBTL4, DZIP3, KICS2, ZNF606, SLFN12, CCDC125, NPEPL1, TMEM231, ZNF239, MAGED2, NINJ2, MRPL27, SH2D4A, STON2, KIF23, BCAT1, PRDX3, KLHL11, LMNA, CPEB2, ABHD3, VPS18, TAGAP, ARHGEF4, HEXIM1, FZD7, RASD1, ZNF543, PLCD4, SLC66A3, BLTP3B, MSANTD3, SLC6A14, STK39, HEBP1, S100A2, CLCN6, MRPS26, LLGL1, ITPRIP, CCDC74B, BTBD3, BIN2, AREG, PZP, MMP7, FAAH, GBP1, ACACB, FASN, PREX2, RBL1, PEX11G, DDX5, PIM2, TFPI, SEPHS2, G6PC3, ERGIC1, MED13L, JRKL, CLCN4, ZSCAN29, MVD, GLMP, IFNAR2, NCF1, KCTD6, APCDD1, MAGED4B, RAC2, ZNF396, ARNT2, NRBP2, PLAAT3, VPS37A, SLC1A4, TSPAN11, GLYATL1, NCAM1, POMGNT1, ALG10B, UPK3BL1, CHODL, DMKN, GLB1L2, SLC44A2, AHCYL2, YES1, NEK9, HIF1A, ARRB1, OXCT1, NANOS1, TCF7L1, GKAP1, SHPK, ZNF462, KCNK15, STEAP4, KGD4, HSD3B7, EEF2, COX16, AP3M2, DENND6B, ZNF337, HCAR1, CARMIL1, CERS2, CDK20, BLVRB, IPPK, TCEA3, ITGB7, PCDHB2, DNAJB4, OCRL, EPHB2, CCDC74A, ECHDC2, FZD1, MACO1, BBC3, HS6ST3, FBXW9, IL34, ZC3H12C, IER3IP1, RNF25, ZNF48, FBXL7, F2RL2, LDLRAD4, HEPH, LTA4H, LAMA2, TSLIG2, CCDC102A, ZNF483, ARB2A, ABCA10, RELL2, SIPA1L3, ABAT, RSAD1, ZBTB37, CLMP, SELENON, LBR, MTMR7, CHMP2A, DOCK2, MTUS1, RPF2, HACD3, DHRS12, NHSL3, GPR161, LTBP1, ZNF747, DCAF10, GPRIN2, NICOL1, CHRD, LRRC40, ZBTB41, ACSS3, CLN3, C1GALT1C1, FAM241A, NUDT4, PALM, OSTM1, COASY, PLEKHF1, DGKQ, INHBA, DIS3L, HILPDA, DMXL1, ZNF429, BTG3, WDR90, PCSK7, ZMYND10, CA12, LPAR6, LAMC1, CYCS, PNPLA4, PTGER4, CREB3L2, SLC35D1, SEMA3E, AP3D1, ALMS1, QDPR, BBS10, VIPR1, UBE2E3, SIPA1L2, HCLS1, PLEKHG4B, NKAIN1, KIAA1755, DNALI1, KIF12, CAPN8, EPS8L1, EFHC1, CNN3, CDC42EP5, GATM, MTHFD2L, SLC16A5, CDC20, ZNF254, EN1, CRABP1, USP32, FLYWCH2, ZNF329, SYBU, FRMD3, SOX10, SLC66A1, ZBTB5, SLA, APOL1, DDIT4, CBR3, ETNK2, KCNA3, TMEM129, RASEF, RIT1, MRPL15, KRT6C, ZFAT, IL13RA1, CCDC24, COX18, CRB3, SCML2, TOR4A, CCDC102B, PIP5K1C, ANK2, C5orf46, TCTN2, FBXO36, PAPSS1, CCDC78, FBXL17, SYT17, COQ10B, TTC8, SIMC1, MBNL1, GATAD1, TTYH1, ZNF875, ANGPT2, GBP2, EBF1, PDE9A, SDS, NLRC5, CD36, REEP6, CCDC39, SNRPN, SUV39H2, RAB28, SAMD8, SYNPO2, KITLG, CBS, N4BP3, ZNF107, MIGA1, RGS5, RAB11FIP1, ZNF623, GRIP1, MLPH, PGP, HAGH, TMEM62, RAB26, CFAP69, ROR1, ZNF174, STK36, ZKSCAN7, DOK5, FEM1A, GTF2H2, LMX1B, RASSF5, SYT8, CHKB, XPO5, RGS11, TFB1M, SHROOM3, TRPM4, RHOB, RAB40C, ECSCR, GPD1L, ZNF703, SSH3, MDK, RAP2C, SMN2, TRIB3, IL2RG, KRT86, RAB11A, ZNF823, DHCR24, TMUB2, SMCO4, DCXR, GOLGB1, ERBB4, DEGS2, PADI2, ROBO3, FMO2, COG7, CD2BP2, ZNF763, MAPRE2, ACTG2, CDKAL1, SLC7A1, LYN, C17orf75, MLKL, CCDC183, ZFP3, TCF19, EPB41L5, TM7SF2, H2AC11, DDRGK1, GNPDA2, SERINC2, DSC2, SPRYD3, PPM1H, ZNF785, SETDB2, SPATA6, SLC18A2, DCAF16, APOOL, SPEG, SYNJ2BP, CASP8AP2, TRAM2, S100A9, RNF14, FABP4, ZBTB7A, ASCL2, SLC9A1, GOLPH3, SLC12A8, FAM120A, TNS2, CENPC, H4C6, BOC, RHOT2, MATN3, ATP5MC2, CLCN5, MREG, TCEA1, PRKACB, IFT54, PDE4B, GLYATL2, NFIX, UQCRQ, SLC43A3, RGMA, AMD1, RETREG3, AKAP11, TCEAL4, SPOPL, KRT23, EPB41L4A, MTAP, TLE3, PREX1, ZNF141, SFT2D2, ORAI3, S100A8, MALL, CDKL5, GAMT, COX15, STING1, PRRX2, GID4, KRT81, ST3GAL6, RARRES1, KAT6B, FUT8, GABRP, STAC, TJP3, TMEM184A, POLN, CENPF, PRXL2B, PXMP4, PYCR2, FAM174A, CEP170, EPHB1, RGMB, PRTFDC1, RNF215, P3H2, EPN3, SURF1, BMAL2, CHAD, KLK8, ACOT9, SCRG1, ZNF28, GDPGP1, VMAC, POLD4, ZNRF1, NDFIP1, ARSG, CD79B, ZNF385A, CPLANE2, MYLIP, NAA60, NSMAF, SRXN1, PGCKA1, MRFAP1L1, GTF2H2C, LRBA, PIK3C3, ZNF276, GPR108, SLC52A2, ZNF14, PTER, CYP4B1, CSAD, FCGRT, PTX3, VPS13A, CCDC144A, RICTOR, MRPS30, DDHD2, SCIN, SLC38A5, ZNF615, SEMA6B, PCMTD2, IFT56, PXDN, LMF1, ZNF667, CLGN, ZNF467, TIPARP, MIDN, DPP7, MPP2, ZFP14, LRRC8D, VIPAS39, TPCN1, GLUL, PCBP2, FAT2, BCL2A1, KRT6A, GOLGA8B, AMOT, SELPLG, RAB9A, ZNF611, RNF217, FBP1, FAH, SESN1, GAPDH, RORA, NUMBL, BTG2, SRRM2, DCTN2, FSIP1, CST9, TMEM51, CDK17, BBS4, DCTN4, SLC35E2B, ADH1B, HBB, SPCS1, NAPA, KIAA0232, CBL, SLC25A13, EPPK1, BYSL, RHOH, ZNF160, CMBL, ECI1, FAM86B1, EME2, USP35, CDC25A, FAM171B, VCF1, AKAP9, CCDC106, ALDH3B2, CAPN13, DYNC2LI1, MTHFD1L, SAMD13, WRAP73, E2F3, KCNN4, IVD, PTPRB, GIMAP4, ZNF740, P2RY10, C9orf152, ZNF75D, CLEC7A, RHOT1, ATXN7L3B, CMTM7, CIMAP3, C1orf198, ZNF93, TMEM47, HIGD2A, KCNMB1, GEMIN8, FCGR2B, SLC19A2, NBPF3, ACBD4, PRKCB, ZNF532, CHRNA5, C1orf159, CELSR1, ZFYVE27, TMEM116, PLK1, GLIPR2, VSNL1, ACADS, ELAPOR1, HSD17B7, UGT8, SLFN5, HLA-DRB1, C11orf58, SMIM29, LY6E, MST1, LYNX1, VPS13B, LLGL2, ISCA1, TMEM268, SPOCK2, IL27RA, MRPL51, SQLE, FCRL5, IDUA, CTNND2, TRIM23, FRMPD3, ZNF845, PIGV, LCMT2, GPT2, PLEKHO1, MKS1, NUP62, SLAMF6, STAC2, SLC7A5, SLC9A6, BICDL1, SLC4A8, TOP1MT, VPS13C, RNF145, BBOF1, TTLL7, SDHAF3, GTSE1, ZNF595, ZNF136, GSR, TGFB3, TMEM219, GJA5, PRR15L, HRCT1, ATXN2, SLC6A11, OCIAD1, ABCA7, COPRS, CXXC4, CTC1, FHIP2B, TMPRSS13, LFNG, CDS1, TMEM230, ZNF24, EIF4EBP3, LYPD1, GINS3, ZNF776, ZNF100, LSR, FBXO8, ALG1, ALCAM, LAX1, TRIM3, FRMD4A, PRR11, PLAAT5, RARB, TADA2B, FBXO10, ZNF792, ZNF844, MYO5C, KCNK5, PTPN13, HSPA6, ZCCHC10, PYROXD1, EXOC6, LONP2, CEP290, ATP8A1, PIK3AP1, GCNT1, GAR1, HDAC7, MAOA, FBXL2, NFIL3, JAG2, APLF, PNMA8A, PTK2, PDIA3, NXT1, CIAO3, MTCL2, ANXA9, ZNF799, TNKS2, HDIP1, FAM161B, TUBGCP6, ABCA5, PPCS, EEF1AKMT2, MAGED4, NDP, TVP23B, EZH1, SFRP1, WFDC2, SYDE2, ASCC3, CLSTN2, LAD1, HGH1, RASGEF1B, EPG5, JARID2, ASH2L, ZNF441, TTI2, BLOC1S1, HEXIM2, SERTAD4, RPS6KA6, ZNF347, ATP10D, PCSK6, INF2, TPSAB1, DCPH1, DNHD1, CYB5D2, MEGF9, PLAAT2, LMNB1, CALML5, ZNF587, GATA3, GPSM3, SLC25A14, SLFN13, SMARCC2, NBPF9, TRAK1, MLLT11, GAS6, MINPP1, TRAF1, PRKCA, CEP128, UGDH, BCL2, CMC2, TNFRSF21, ZNF83, MLXIP, OGN, GJC3, ZNF446, MPZL2, MYL5, RGS22, USP30, FBN2, CCNY, PAFAH2, DOK2, PACSIN2, TAFA3, TMEM179B, FBXW8, PALM2AKAP2, ANXA1, IRX1, CRADD, SLPI, RAB5B, MGST2, MYLK, PDIA6, ZNF700, TMEM45A, ETV6, TMEM120B, MPZL3, HAGHL, PARD3B, CD27, SLC25A46, ZNF681, MSI2, DDR2, COTL1, BLVRA, PCBD2, CTSV, CLCN7, PPDPF, TMED9, MIF4GD, ZNF709, CD37, ITPR1, IGFBP4, SLC16A1, PRR13, TLDC2, ATP2A3, DCBLD2, CYTIP, CCDC57, TM6SF1, NUP93, RASSF4, ARAP1, ALKBH7, NCAPD2, FAM221A, CERT1, BUD13, SERF1A, SPIN4, TM2D1, TLR2, COQ5, WASHC1, IFT140, CDK8, ZNF701, DLGAP5, SORD, SPSB4, PTTG1, AMER1, ANKS1B, GTF3C6, POU3F3, RCBTB1, RAD51B, EXD3, ABLIM3, TMEM26, YPEL4, CHIC2, C4A, ZNF287, OTULIN, TBCE, D2HGDH, PLOD3, CLEC5A, IL6ST, CCDC159, NECAB3, ANKRD42, ARRDC3, THEMIS2, SHOC2, ALAD, TUBB6, RALGAPB, LEPR, TRIM13, DSC3, MCTP2, CMYA5, SEMA4B, CDH3, MID1, ZNF689, PERP, GALNT7, CYB5A, ZG16B, CIART, KLF15, LEMD1, NHERF1, NKAP, SMIM14, CTTNBP2NL, DENND4A, CC2D1B, FBRS, PPP1R14A, ZNG1F, TPM4, CALR, FNDC3B, REEP1, AHCYL1, FDXR, VASN, KIF13B, HLA-DRA, SETD6, RAB3GAP1, TTC36, FBXO25, CCNL2, KIF18A, ACVR2B, CLIC4, BAG2, PRDX4, CARF, DUSP4, HPGD, CHML, ABCA6, ARMCX5, NCOR1, TBC1D9, DENND2D, SPDEF, BMPR1B, DENND1C, RUSF1, ERBB3, PKP1, PLEKHB1, MDH1B, NDC80, TRIM2, NABP1, SMARCD3, GLUD2, UBIAD1, MAGED1, NELFA, ETAA1, SCUBE3, AHI1, PROM1, ULBP3, NCAPG2, DBN1, NEDD4L, ZNF625, CYRIB, TMEM205, HORMAD1, WWP2, ZBTB42, NSF, DNAJC12, PLEKHF2, HSDL2, RTN4IP1, CPA4, CHMP5, FAM20C, SLC39A9, SLC44A4, P4HA1, TMEM65, IGFBP3, C5orf24, RGCC, ZNF224, ADAMTS15, CDK18, TTC13, TMEM131, FAM47E, MYG1, ZFAND6, ABI3BP, CFD, ZNF652, PCCA, RUFY2, APP, FNIP1, ZMIZ1, ZC3H10, SCRN2, BCL11A, DPP9, DHX38, LPIN1, DUSP7, NOVA1, ASTN2, KANSL3, GLA, BOP1, FAM234B, IQGAP2, TRIQK, CD200, TMC4, CALU, TET1, EDARADD, SLC48A1, NEMP2, H4C5, NUDT16, OGG1, ERG28, COG1, FADS2, JKAMP, FBXO32, LUZP1, PLS3, PIMREG, MYL9, ETS1, CDK6, COPG2, HLA-E, SACS, HOMER3, CHD7, PRNP, DDX10, MFGE8, IFI27L1, MND1, EGLN3, CLTC, CHEK1, SLF2, RFLNA, TPX2, ZDHHC24, SLC34A2, AVEN, FAM110B, CCN1, MORC4, TRPV6, ELMOD2, UTP14C, STRADB, SLITRK6, SRGAP1, WWTR1, ZNF205, ARHGEF38, H2BC3, MRPL43, LRP6, DEPP1, BHLHE40, TEAD2, RETSAT, YIPF1, ZNF486, TREM1, CHST11, CDK5, ZC3H18, ZNF737, TESMIN, MAST2, TNFSF15, PUM3, OLFM2, MTERF2, ATP6V0A1, RTN4RL1, COL9A3, MAP9, FAM199X, MTRES1, MYL12A, ACTR3B, RPL39L, MORN1, RNF150, HEXD, SIGIRR, PDE1C, NECTIN1, DNAJC14, DHRS7B, MAML2, ATOSA, ATP8B1, IGHMBP2, FANK1, MECOM, FLNA, PTPN14, BAG1, H3C3, ANKAR, KYNU, SH3BGRL, NAGLU, ZSWIM7, KATNIP, PUF60, UGCG, HACD1, NT5E, DDHD1, ARFGEF2, MTARC2, MPV17L, SFXN5, GLRB, ZNF417, BORCS7, DNAJC19, F8, BMS1, DRC3, EMP1, MAPK3, SLC2A10, CAVIN1, ALOX5AP, TOB1, PRXL2A, ADGRV1, POU2AF1, WDR73, C7, GIN1, H2BC11, ARPP19, AKR1E2, CTPS1, A2ML1, NUDT16L1, MON2, APH1B, TIAM2, ZFYVE19, NES, RNF185, CEBPB, TBC1D19, KIF5C, TSPAN1, CCDC170, PDE5A, ST8SIA4, C18orf32, H4C8, TMEM67, ZNF432, PPARD, CCN6, CXXC5, RAB17, TMEM128, RIMS4, AIM2, NME5, TCEAL3, SACK1D, CPLX1, FUCA1, ADCK5, CEP15, GBP5, CILP, FOXP1, AZGP1, COQ3, WASF3, NMI, CAVIN3, CEP44, CHI3L2, KRT6B, SYNE3, NUBP2, NRAS, TXNDC5, HSP90B1, SERF1B, WDTC1, IL4I1, PLOD2, CD163L1, ATP8A2, SLC26A11, STK38, STARD10, ICA1, WFS1, MRFAP1, VLDLR, LY75, IFT22, KLHDC3, RARA, LY6D, ADGRB2, SGSM2, HACE1, PEX7, IL32, TAPT1, CLIP4, SMURF1, GOLGA3, PNRC2, WDHD1, F12, PATJ, HMGA1, LRG1, MCM10, LONRF1, ZNG1E, GTPBP8, YPEL3, MISP, RASD2, SEC63, FAM89A, PISD, TIGD2, PATZ1, BCL11B, ZFX, PRRT3, ZNF75A, HLA-F, PTPRA, TMEM43, BTRC, AKR7A2, CHRNA9, AMN1, SPSB1, LRRC32, FZD8, H2AC8, CAMK1, CP, SERPINB8, THBS4, PRRG1, NINJ1, ZNF431, ZNF43, MAP4K4, SUB1, ANKH, TAP2, HIVEP3, WDR35, RCSD1, PAQR8, ATPAF1, SLC43A1, CYP2J2, MTMR10, HECTD4, TREX1, TONSL, MIEF2, CTSC, ZNF493, TMEM254, RAB3IP, SACK1B, BAD, CX3CL1, PODN, ZNF292, IQGAP3, TMEM8B, BLOC1S4, PPIP5K1, C1orf226, PIERCE1, CKAP2L, GOLM1, PDGFRA, EMC3, SRD5A1, NFIA, COL4A2, PPL, RMDN1, UPP1, BTN3A1, HERC1, CGREF1, FAM180A, SPRYD7, WNK4, C4B, SCUBE2, ZIC1, HLA-A, ENPP5, RANBP17, MIA, KCTD3, RSU1, KRT14, CCNB2, QNG1, SMCR8, SECISBP2, SLC35C1, FAN1, PIGL, CUTC, PPP1R3D, NR4A2, TOM1L2, COX6C, MCTP1, ADI1, TANK, TSPAN13, ANKRD50, STAM2, ZFP1, CBX4, CTSF, SLC16A6, PRDM1, EID1, EXO1, TTC6, LETM1, KLF5, ATG5, AIF1L, HYPK, PLEKHA6, ZNF778, EXT2, ZNF836, PTS, PRRG2, SORT1, MPHOSPH6, GARNL3, ACAP3, SMUG1, SLC35A4, ANGPT1, DAPP1, YPEL2, INTS6, SPG11, RCAN1, PARD6B, TPBG, ABCF1, ROPN1B, BCAM, CYB5R1, NMNAT3, FYN, FLYWCH1, SALL2, SAA1, MCRIP2, GSTM3, ANKRD13D, PPIP5K2, LOXL3, ADD2, RUFY3, ZNF675, ARFGEF3, TOM1L1, MACIR, TMEM59, RABL2B, EFS, POC1B, TMEM123, NBEA, S100B, CXCL11, CALD1, MINDY1, MYB, RELB, METTL15, FBLIM1, TCEAL1, SLC27A2, DSG3, ABCA9, UQCC1, STK17B, DAPK1, KRT17, TTK, ELOVL2, PDZD2, MIA3, VPS16, RPS6KA3, FOXC1, TTC12, PRR5, KALRN, TNXB, GNPTG, CXCL10, EVA1A, MDP1, CORO2A, WWP1, CENPU, MRC1, CBR4, CHCHD5, IL15RA, MAPKBP1, PDZK1, DZIP1, SDSL, SIDT1, AQP1, GALNT18, TMEM71, CCDC30, EXTL1, DUSP1, MCOLN1, FANCB, ANKRD30A, CADM1, PCSK1N, AHNAK, SLC7A8, ZBTB48, H1-1, CAPG, CRTC2, HHAT, PPP1R26, OSCP1, RAD21, MDFI, ACOX2, CLEC14A, ABHD2, NPNT, ESYT2, C8orf33, AKR7A3, ZFAND4, CSRP1, SLC39A11, PPP1R3C, ZNF736, FRS2, SHLD2, GABBR1, RPL39, AMDHD2, ABCG1, GRK3, TBC1D10A, CENPW, ZNF92, C1orf115, CRIP1, ZNF626, CPA3, YTHDC2, KDELR3, PLOD1, LY6K, ZNF613, UNKL, RCOR2, POLI, JPH2, SOX11, PIGT, ABTB2, IFRD1, PFKP, TTC39A, TPM2, SPSB3, CNKSR3, APPL2, USP3, TTC39C, IGF1R, COQ10A, BBIP1, EHMT1, TP53BP2, ZNF707, MEAK7, WDR62, ERCC4, LYPLAL1, SOD2, SLC22A5, FAM107A, TOGARAM1, FMN1, RABEP1, ANP32E, FRAT1, FGFR1, LYPD6, CYBRD1, ICE2, SPDL1, BTN3A2, C6orf120, SPATA17, PLA2G12A, DGKD, SINHCAF, SERF2, RNF123, GSDMC, COQ7, SLC38A1, MEAF6, RAI2, PSMB9, AAGAB, NXN, MTHFR, CSGALNACT2, PLEKHG2, LAMB3, PARP3, DNAJC27, ZNF580, GPR160, NDEL1, PRKAB1, RALGPS1, JMJD8, TMBIM4, CDCA3
